Paper: PMC3064787
Source: Rummagene, which extracts columns of genes from supplementary tables. Genes are given as human symbols even where the study used another organism, and not in the table's order.

Column: supp_gkq1158_Mercer_etal_Tables_S1-S9.xls-S1-Unnamed_2
Caption: Supplementary Data
Genes (1447): A2M, AAK1, ABCE1, ABHD18, ABI2, ABITRAM, ABL2, ACAA1, ACACB, ACBD5, ACO1, ACP1, ACSL1, ACSL4, ACTB, ACTG1, ACTN1, ACTN4, ACTR1B, ACTR2, ACVR1B, ADAM10, ADAM12, ADAM15, ADAM9, ADAMTS1, ADCY6, ADCY9, ADGRG6, ADGRL1, ADIPOQ, ADPGK, ADRA2C, AFF3, AFG2B, AFP, AGAP1, AGAP2, AGBL5, AGFG1, AGGF1, AGO1, AGPS, AGT, AHCYL1, AHCYL2, AHNAK, AHR, AHSG, AJUBA, AK3, AKAP1, AKAP11, AKAP13, AKR1C1, ALAD, ALB, ALG2, ALG3, AMBP, AMER2, ANAPC13, ANGPTL4, ANK2, ANKRD10, ANKRD12, ANKRD33, ANKRD52, ANO6, ANP32A, ANTXR1, AP2A1, AP2S1, AP5Z1, APC2, APLP2, APOB, APOC2, APOE, APOL1, APP, AQP3, AQP4, ARB2A, ARF1, ARF3, ARF4, ARF6, ARHGAP31, ARHGAP8, ARHGEF12, ARHGEF6, ARHGEF9, ARID3A, ARID4A, ARIH2, ARL6IP4, ARMC10, ARNT2, ARPC1A, ARRDC1, ARVCF, ASAH1, ASAP1, ASB1, ASB13, ASGR2, ATF3, ATG12, ATG16L1, ATG7, ATN1, ATP11A, ATP1A1, ATP1B1, ATP1B2, ATP2A2, ATP2B4, ATP5F1B, ATP5MC3, ATP5PB, ATP6V1B1, ATP6V1B2, ATP6V1F, ATP7B, ATXN2L, ATXN7L3, AUP1, B2M, B4GALT1, BAAT, BAG5, BAX, BBC3, BBIP1, BBLN, BBS5, BCAM, BCAP31, BCKDK, BCL2L2, BCL6, BCL7A, BCLAF1, BDH1, BGN, BLOC1S2, BLOC1S6, BLTP3A, BNIP2, BRD4, BROX, BSDC1, BTAF1, BTG2, BZW1, C19orf12, C1QTNF1, C1S, C1orf122, C1orf198, C1orf216, C6orf89, C9orf85, CACNB1, CADM1, CADM2, CADM3, CALCOCO1, CALM1, CALM2, CALM3, CALR, CAMK2A, CAMK2G, CAMK2N1, CAMTA1, CAMTA2, CAPNS1, CARM1, CASP2, CAST, CAV1, CBFA2T2, CBS, CBX3, CBX5, CCAR1, CCDC102B, CCDC137, CCDC66, CCDC9B, CCM2, CCN2, CCND1, CCND2, CCNG1, CCT7, CD151, CD177, CD209, CD37, CD38, CD4, CD40, CD44, CD47, CD55, CD58, CD59, CD63, CD68, CD74, CDC37, CDC42SE2, CDH2, CDH6, CDK14, CDK16, CDK2AP1, CDK5R2, CDK6, CDKN1B, CDON, CDV3, CEACAM5, CEACAM6, CEBPA, CEBPB, CELF2, CELF5, CENPA, CENPB, CFDP1, CFLAR, CFTR, CHCHD7, CHD1L, CHGA, CHMP2B, CHMP4B, CHN2, CHPT1, CHST3, CHTF8, CIAO1, CIAO2B, CIP2A, CIRBP, CLDN1, CLDN12, CLDN4, CLDND1, CLIC4, CLPTM1L, CLSTN1, CLTA, CMIP, CMPK1, CNBP, CNIH1, CNP, CNPY2, CNST, CNTNAP2, CNTNAP5, COA5, COA8, COL12A1, COL18A1, COL19A1, COL1A1, COL1A2, COL4A1, COL5A1, COL6A2, COMMD3, COPB2, COPS8, COQ9, COX20, COX4I1, CP, CPE, CPLX2, CPNE3, CREB3L2, CREBBP, CRIM1, CRKL, CRLS1, CRTC1, CSF1, CSNK1G1, CSNK2A1, CSPP1, CST6, CSTB, CTDSP1, CTDSPL, CTSA, CTSB, CTSC, CTSH, CUL4A, CUL5, CUL9, CXCL14, CXCL9, CXXC5, CYB5R3, CYP2B6, CYP2E1, CYREN, CYS1, CYSTM1, DAAM2, DAZAP2, DCAF7, DCAF8, DCP2, DDA1, DDOST, DDRGK1, DDX17, DDX18, DDX3X, DDX46, DEPP1, DGCR6, DGKE, DGUOK, DHCR24, DHDDS, DHRS2, DHX33, DIS3L2, DLD, DLST, DMTF1, DMWD, DNAJB2, DNAJC15, DNAJC16, DNAJC5, DNM2, DNMT3B, DNPEP, DOCK2, DOCK5, DPH2, DPYSL2, DR1, DRAM2, DSP, DTX4, DUSP3, DVL3, DYNC1LI2, EDEM2, EDEM3, EDF1, EEF2, EEF2K, EEIG2, EGFR, EHBP1, EHD2, EHD3, EID2, EIF1, EIF1AX, EIF2AK2, EIF3E, EIF3J, EIF4A1, EIF4EBP2, EIF4G1, EIF4H, EIF5A2, ELF4, ELN, ELOVL2, ELOVL5, ELP1, EMC4, ENC1, ENTPD1, ENTPD5, EP300, EPAS1, EPHB2, EPHB6, ERBB3, ERCC6L2, ERF, ERH, ERICH1, ERLEC1, ERLIN2, ERMN, ERP29, ESRP2, ESYT2, ESYT3, ETF1, ETFDH, ETS2, ETV4, EVC, F5, FADS1, FAF2, FAM107A, FAM168B, FAM171B, FAM216A, FAM219B, FAM234B, FAM53C, FAM8A1, FANCD2, FBXL14, FBXL16, FBXL18, FBXL4, FBXO3, FBXO32, FBXO34, FBXO36, FBXW2, FBXW8, FCF1, FCGRT, FGB, FGD4, FGD6, FGF2, FHIP2B, FHL1, FN1, FOXJ3, FOXN3, FOXP1, FOXP2, FOXP4, FPGS, FRAT2, FRMD4A, FUBP3, FXR1, FZD4, FZD5, FZD7, G0S2, GABRA2, GABRB1, GABRB2, GADD45A, GALNT10, GALNT7, GAS2, GATAD2B, GATD3, GBF1, GDA, GDF11, GDF15, GFAP, GFOD1, GFPT1, GFRA1, GGCX, GHITM, GJA1, GLDN, GLS, GLUL, GLYR1, GMDS, GMPPA, GNA11, GNAS, GNB1, GNB2, GNL2, GNPNAT1, GNPTG, GOLM1, GOSR1, GPAM, GPC3, GPR107, GPR153, GPX3, GRB2, GREM1, GRIA3, GRIN2D, GRK2, GRK3, GRWD1, GSE1, GSTM2, GTF2A1, GTF2F2, GTF3C4, GTPBP8, GUF1, H1-0, H2AZ2, H3-3A, H3-3B, HACD3, HADHA, HDAC7, HDGF, HDHD2, HDLBP, HELZ, HES1, HEXB, HIC1, HIF3A, HIGD2A, HINT1, HIPK2, HK1, HLA-A, HMGA2, HMGCS1, HMGN4, HNF4A, HNRNPA0, HNRNPA1, HNRNPD, HNRNPDL, HOOK2, HOOK3, HOXB9, HOXC5, HOXD11, HP1BP3, HPRT1, HSD17B12, HSP90AA1, HSPA14, HSPA5, HSPB2, HSPB6, HSPD1, ICA1L, ID1, IDH1, IDS, IFI44L, IGF1, IGF1R, IGF2, IGFBP1, IGFBP5, IGHMBP2, ILK, IMMT, INF2, INHBA, INMT, INO80D, INS-IGF2, INTS6, INTS9, IPO7, IQSEC1, IQSEC2, IRAG2, IREB2, IRF3, IRX3, ISG20, ITGA1, ITGA2, ITGB3, ITGB8, ITIH3, ITPA, ITPR2, ITPRIPL2, JADE1, JADE2, JAKMIP3, JAM2, JAM3, JKAMP, JUN, JUNB, KALRN, KAT6A, KBTBD11, KBTBD4, KCTD10, KCTD2, KDM6B, KDM7A, KHSRP, KIAA0930, KIAA1191, KIAA1549L, KIF1A, KIF23, KIF5A, KIF5C, KIRREL1, KLC1, KLF3, KLF6, KLF7, KLF9, KMT2E, KPNA1, KPNA3, KREMEN1, KRT16, KRT222, KSR2, L3MBTL2, LAMC1, LAMP1, LAMP2, LAMTOR3, LAPTM4A, LARP1, LARP4, LDAF1, LDHA, LENG8, LEPROT, LGR5, LIFR, LIG3, LIMCH1, LIMK1, LIMS1, LIN28A, LIN52, LMAN1, LMAN2L, LMBRD2, LMNA, LMNB1, LONRF2, LONRF3, LPL, LPP, LRATD1, LRIG1, LRP6, LSM14B, LTBR, LY6E, LYPLA2, LYRM7, LYZ, MACF1, MACO1, MAEA, MAF, MAFB, MAGEF1, MAGI2, MAML1, MAN2A2, MANBAL, MAP1A, MAP1B, MAP2, MAP4K4, MAPK12, MAPK8, MAPT, MARCKSL1, MARVELD1, MAT2A, MAZ, MBD6, MBOAT2, MBP, MCFD2, MCM4, MCRIP2, MCU, MDK, MDM4, MDP1, MEF2B, MEF2C, MEGF8, MEMO1, METAP2, METTL9, MFHAS1, MFRP, MGME1, MGST1, MGST2, MIB1, MICOS10, MIF, MKLN1, MKNK2, MLEC, MLF2, MMD, MMP2, MOBP, MORF4L2, MPEG1, MPND, MPP3, MPV17, MRPL19, MRPL30, MRPL33, MRPL34, MRPL42, MRPS11, MSX1, MTA1, MTDH, MTHFD2L, MTMR1, MTMR2, MTPN, MTRR, MTURN, MTUS1, MUC5AC, MUS81, MXD1, MXD4, MYADM, MYB, MYH10, MYH11, MYL5, MYLIP, MYO18A, MYO1E, MYO5A, MYOC, NAA30, NADSYN1, NAMPT, NAPB, NAV1, NCAM1, NCAPH2, NCDN, NCLN, NDFIP1, NDFIP2, NDOR1, NDRG1, NDRG2, NDST1, NDUFAF8, NDUFB1, NDUFB11, NDUFB2, NDUFB5, NDUFS8, NECAB1, NECAP2, NECTIN1, NEDD4L, NEFM, NELFCD, NF1, NF2, NFASC, NFATC4, NFIB, NFIC, NFIX, NHERF1, NIBAN2, NIFK, NIPAL1, NLK, NMNAT2, NMT1, NOP56, NOP9, NPEPPS, NPTXR, NR1D2, NR1H2, NR3C1, NRAS, NRBP2, NRCAM, NRXN1, NRXN2, NSG2, NT5C2, NTRK2, NUAK1, NUB1, NUCKS1, NUCLEOLIN, NUFIP2, NUMBL, NUP35, NUP42, OAS3, OAZ1, OAZ2, OFD1, OGA, OGDH, OPA3, OPCML, ORMDL3, OSBPL3, OSBPL5, OSBPL9, OXA1L, OXNAD1, PA2G4, PAAF1, PABPC1, PABPN1, PADI2, PAGR1, PAICS, PAIP2B, PAK2, PALM2AKAP2, PANK2, PANK3, PAOX, PARM1, PARP14, PARVA, PBX1, PCDH7, PCDHGA1, PCDHGA10, PCDHGA11, PCDHGA12, PCDHGA2, PCDHGA3, PCDHGA4, PCDHGA5, PCDHGA6, PCDHGA7, PCDHGA8, PCDHGA9, PCDHGB1, PCDHGB2, PCDHGB3, PCDHGB4, PCDHGB5, PCDHGB6, PCDHGB7, PCDHGC3, PCDHGC4, PCDHGC5, PCOLCE, PDCD2, PDCD6IP, PDE2A, PDGFRA, PDIA5, PDIA6, PDK1, PEBP1, PEG10, PEG3, PEX13, PFKFB3, PFN2, PHB2, PHC3, PHLDB1, PIBF1, PIK3R2, PIKFYVE, PIM1, PIP4K2A, PIP4K2B, PIP4K2C, PIP5K1B, PIP5K1C, PKD1, PKM, PKP4, PLA2G12A, PLCB3, PLCH2, PLD3, PLEC, PLEKHA1, PLEKHA2, PLEKHA6, PLEKHG5, PLEKHM3, PLOD2, PLP1, PLPP3, PLPPR2, PLS3, PLXNA1, PLXNA3, PMEPA1, PMF1, PMM2, PMP2, PMP22, PMS1, PNISR, PNPO, PNPT1, POFUT2, POFUT4, POLD1, POLR1G, POLR2A, POLR2E, POLR2F, POLR2G, PON2, POP7, PPARG, PPFIA1, PPHLN1, PPIA, PPM1D, PPM1H, PPP1R12B, PPP1R35, PPP1R8, PPP3CA, PPP5C, PPTC7, PRDM2, PRDX6, PREPL, PRG4, PRIMPOL, PRKAA1, PRKCB, PRKN, PRKX, PRNP, PROC, PRP4K, PRPF19, PRPF40A, PRRT2, PRXL2B, PSAT1, PSD3, PSMB2, PSMD9, PSME3, PSMG4, PTAR1, PTBP1, PTCHD1, PTGDS, PTGIS, PTOV1, PTP4A1, PTPN1, PTPN3, PTPRD, PTPRJ, PTS, PUM1, PURB, PUS7L, PWWP2A, PXDN, PYCR2, QKI, RAB22A, RAB33A, RAB35, RAB37, RAB3GAP2, RAB3IL1, RAB3IP, RAB4A, RAB4B, RAB5B, RAB5C, RAB5IF, RAB7A, RABEPK, RABGGTB, RABL6, RAD23B, RAD51C, RALB, RALGPS1, RAMP3, RANBP9, RAPH1, RARB, RASA1, RASD2, RASL10B, RASSF2, RASSF5, RB1, RBBP7, RBM15B, RBM25, RBM27, RBM5, RBM6, RBMS1, RBMX, RBP4, REEP5, RELN, RETREG3, RFWD3, RGMB, RGS5, RHBDD1, RHOA, RHOB, RHOBTB1, RHOBTB3, RHOT1, RIC8B, RIMKLA, RMND5A, RNASE4, RNASEH2C, RNF114, RNF182, RNF185, RNF19A, RNF220, RNF31, RNF4, RNF40, RNF44, RNPEPL1, RORA, RPH3A, RPL11, RPL23, RPL32, RPL35, RPL5, RPRD1A, RPRD1B, RPS11, RPS21, RPS27A, RPS29, RPS4Y1, RPS6KA2, RPS6KA3, RPS7, RTEL1, RTF1, RTF2, RTN1, RTN4, RUFY3, RUNX1, S100P, SAMD10, SAMD5, SAMM50, SARNP, SASH1, SC5D, SCAI, SCAMP1, SCAMP2, SCARB2, SCD, SCD5, SCN2A, SCN8A, SDC4, SEC13, SEC62, SEMA6D, SENP5, SERF2, SERINC1, SERINC3, SERPINA1, SERPINA3, SERPINA5, SET, SETD1A, SETD5, SETD7, SFRP1, SFXN4, SGTA, SH2B1, SH3BGRL, SH3BP1, SH3BP2, SH3PXD2A, SHANK2, SHB, SIGMAR1, SIK1, SIVA1, SKI, SLC12A2, SLC14A1, SLC16A1, SLC16A3, SLC17A9, SLC1A2, SLC1A3, SLC1A5, SLC22A23, SLC23A1, SLC23A2, SLC25A4, SLC25A51, SLC26A2, SLC2A4, SLC2A4RG, SLC2A5, SLC30A1, SLC31A2, SLC35A1, SLC35E1, SLC38A12, SLC38A2, SLC39A1, SLC39A11, SLC39A14, SLC39A4, SLC41A1, SLC43A1, SLC47A1, SLC49A4, SLC60A1, SLC6A6, SLC7A11, SLC7A6, SLC9A1, SMAD3, SMAD5, SMAD6, SMAD7, SMARCAD1, SMC4, SMIM8, SMOC1, SNAP25, SNAP29, SNAP91, SNAPC3, SND1, SNRPC, SNURF, SNX5, SNX9, SOAT1, SOBP, SOD1, SOD2, SOD3, SORBS1, SORT1, SOX4, SOX8, SOX9, SP2, SP8, SPATA2, SPIRE1, SPN, SPRED1, SPRY4, SPTAN1, SPTLC1, SPTLC2, SPTLC3, SQLE, SRC, SRCAP, SREBF2, SREK1, SRGN, SRRM2, SRSF1, SRSF11, SRSF3, SRSF5, SS18L1, SSR3, SSTR1, ST6GAL1, STAG1, STAG2, STARD10, STC1, STEAP2, STK36, STK40, STMN1, STOM, STRN, STX16, STXBP2, STXBP5, SUB1, SUMO3, SUPT7L, SURF4, SUZ12, SVIP, SYNE1, SYNE3, SYNGR2, SYNJ2, SYS1, SYT1, SYT11, SYT13, TAF4, TAGLN, TAOK1, TAX1BP3, TBC1D17, TBC1D31, TCEA2, TCF3, TCF4, TEAD1, TENT5A, TERF1, TESK1, TET2, TEX261, TF, TFDP1, TFPI, TGFBR2, TGFBR3, TGOLN2, THBS2, THRA, THRAP3, THRB, TIMM10B, TIMM50, TIMM8B, TIMP2, TINAG, TLN2, TM2D3, TM4SF1, TM9SF3, TM9SF4, TMBIM6, TMED10, TMED5, TMED7, TMED9, TMEM11, TMEM121B, TMEM123, TMEM14B, TMEM170B, TMEM179B, TMEM181, TMEM208, TMEM248, TMEM260, TMEM50B, TMEM59L, TMOD3, TMPO, TMT1A, TNFRSF1B, TNKS, TNKS2, TNPO1, TNPO2, TNRC6A, TNRC6B, TNS1, TNS3, TNS4, TOB2, TOE1, TOMM22, TOMM40L, TOP1, TOP3A, TOR1AIP2, TP53I11, TP53INP2, TPCN1, TPD52L2, TPM1, TPM4, TPP1, TPST1, TRAP1, TRAPPC10, TRAPPC4, TRIM44, TRIM66, TRIM69, TRIM72, TRIM8, TRIOBP, TRMT10B, TRNP1, TRNT1, TSN, TTC19, TTC3, TUB, TUBB2B, TUG1, TULP3, TXLNG, TXNL1, TYW1, TYW5, U2AF2, UBE2A, UBE2D3, UBE2E1, UBE2K, UBE3B, UBQLN1, UBXN2B, UCHL5, UCK2, UGGT1, UGT2A3, UHRF2, UNG, UPP1, UQCRC2, USB1, USP47, VAMP2, VAMP3, VAPA, VAT1, VCP, VEGFA, VGLL4, VIM, VKORC1L1, VLDLR, VMA21, VPS16, VPS26B, VTI1A, VWA8, WASF2, WASF3, WASL, WBP2NL, WDFY3, WDR18, WDR36, WDR5, WIPF2, WNK1, WNK4, WNT3, WSB1, WTAP, WWC3, XBP1, XDH, XPO4, XRN1, XRRA1, XYLT1, YAP1, YPEL5, YWHAB, YWHAE, YWHAG, YWHAH, ZBTB18, ZBTB38, ZBTB4, ZBTB49, ZC3H7B, ZC3HAV1, ZCCHC14, ZCCHC24, ZCCHC3, ZFAND3, ZFAND6, ZFP36L1, ZFP36L2, ZFP41, ZFP91, ZFX, ZGPAT, ZKSCAN1, ZKSCAN8, ZMIZ1, ZMYM1, ZMYND11, ZNF141, ZNF146, ZNF236, ZNF254, ZNF264, ZNF292, ZNF33A, ZNF438, ZNF471, ZNF483, ZNF506, ZNF512B, ZNF562, ZNF592, ZNF605, ZNF618, ZNF621, ZNF638, ZNF652, ZNF664, ZNF697, ZNF714, ZNF768, ZNF771, ZNF783, ZNRF3, ZYG11B
